Gene lists read by software from the paper's tables and supplementary files (Rummagene). Names were converted to human gene symbols, whatever the organism studied; row order is not kept.

Genes (97): EBF1, SUFU, RAX, HEG1, SDE2, MYO5C, NAV2, IGF2BP3, BRD2, ADAMTS17, PDGFRA, MX2, LCP2, ZMIZ1, CLCN1, COL28A1, ZSWIM1, RASGEF1C, GIMAP7, SMIM3, ABTB3, ACTR3, SPNS3, TENT5A, GOLIM4, NT5E, TEX29, CD93, TUBA3E, HSPA2, GRID1, MAP3K1, TAS2R38, RUBCNL, NNMT, PIK3CD, SORCS2, LHFPL6, MGAT4C, GNA12, CLCA2, CHCHD6, SVIL, NRIP1, SGPL1, GALNT2, OR8G1, SLC9A3, TM4SF1, HLA-DPA1, ST8SIA1, HIP1, MAP1LC3B2, SP140L, NFE2L3, ATP9A, DUSP5, CHST11, LRRC34, RUVBL1, ZNF670, ALDH1A3, POLR1A, ANKRD11, HCN1, GIMAP5, MAML2, S100Z, PDE7B, SPIDR, STIM1, CPAMD8, TNS3, TREM1, PXDC1, TCEA3, CASP4, TRPM8, ATL3, CLEC2B, JAK1, ARHGEF3, IRAK2, WASHC4, BTNL9, SLC41A1, PLVAP, PTTG1IP, SFRP1, FURIN, TMIGD1, PTPRE, INTS3, BCL10, FFAR3, EMP1, DOK2
Column: 40478_2016_323_MOESM19_ESM.xlsx-3_sPA_Ctrls-UCSC_RefGene_Name

Genes (102): NT5E, CHST11, GBP1, KLHL2, PAK1, CD93, IL12RB1, JAK1, IGF2BP3, SH3BP2, AKAP13, KIRREL3, SPIDR, NNMT, ABR, BMERB1, GIMAP5, MAML2, EMP1, ANO6, CASP4, FERMT3, TNIP2, PDE4B, TNFRSF10B, ZFHX3, PAX3, CD59, CHCHD6, SMIM3, MCL1, ST3GAL1, MX2, DST, LCP2, ATL3, ZNF365, GNA12, HLA-DPA1, TRPM8, PRRX1, AHCYL2, NFE2L2, PDLIM4, DUSP5, ALDH1A3, CACNA2D1, ANKRD11, MS4A6A, TSPAN5, TAP2, TANC1, PTPRE, PSMB9, PRKCZ, TENT5A, TCEA3, MCF2L, ETS1, PPP1R18, PDGFRA, HEG1, CCDC50, FAM167A, EBF1, CARMIL2, BEST3, CDCP1, GALNT2, PTTG1IP, MS4A4A, NAV2, CLEC2B, TM4SF1, MGAT4C, MAP3K1, CD44, SPATS2L, PXDC1, SVIL, PRDM16, SORCS2, RUBCNL, PDE7B, SFRP1, HIP1, WIPF1, GIMAP7, TNS3, HCN1, GOLIM4, ABTB3, LAIR1, PRKAR1B, SLC43A3, ATP9A, SP140L, ITPRIPL2, LHFPL6, IFI16, INPP5F, SBNO2
Column: 40478_2016_323_MOESM19_ESM.xlsx-4_sPA_expression-Unnamed_1

Genes (97): MED1, TSPAN18, NFS1, TREM1, EFCAB12, OPCML, ANKH, MUC16, OSBP2, HRH1, TMIGD1, ATP9A, ARFGEF3, HEG1, RUBCNL, BRD7, CDKL1, MAP1LC3B2, MIDN, CCDC88C, AMZ1, SH3RF3, IFFO2, LDLRAD3, MAST1, IGSF9B, PFKFB3, PIP, PDE7B, RASA3, DCTN2, IGSF21, IGF1R, XRRA1, CHCHD6, VMP1, PRKCA, HIVEP2, PLSCR1, COTL1, RTN4RL2, TEX29, KIF26B, PLVAP, TNS3, MGMT, UBR4, ZFP57, TRIM29, MICAL2, TSPAN13, SIK3, ADAMTS17, HLA-C, NEURL1B, CLCN1, HCN1, PXDC1, FOS, EVPL, ARHGEF3, CLMN, FNDC7, LOXL2, AGK, TM4SF1, PDGFRA, SFRP1, PIWIL4, PIK3CD, FBXO16, ITK, FAM20C, S100Z, PRSS23, PTPRE, TMEM132C, SOCS3, KCTD5, ST3GAL6, ZCCHC4, PEX6, NRXN3, PRKG2, CAPN2, TENM4, ETV6, MX2, STAMBPL1, RGS17, WSCD1, FAM89A, GABRR2, HLA-DPA1, SH2D4A, SPSB1, TDG
Column: 40478_2016_323_MOESM9_ESM.xlsx-Heatmap_order-Unnamed_11

Genes (2333): ASB18, TNFSF8, HEG1, MTHFD1L, TAP1, PI4KB, LRRC34, NRXN3, EID2, SNTG2, COL23A1, CD19, LOXL3, ADGRA2, PDLIM1, IAH1, ASAP1, ADAMTS17, GPR152, CCDC8, IRF2, EPHX1, SH3TC1, ROR2, C2orf42, CLDN14, CFHR2, SRL, WWP1, RASL11B, FAT2, SFSWAP, SLC48A1, HCN1, NMNAT1, CHD9, ARSG, ECE1, JAML, MIA, CPNE9, WDR88, ARL8B, SDHAF3, SPPL3, PIK3R1, SFMBT2, SMIM3, PTGIS, DYTN, OR5A1, HSPB7, STMN2, MALSU1, PI15, TMOD3, PTGS2, KLHL29, MCMBP, COL9A3, UBTD1, GNB3, NFAM1, LMF1, ZNF536, CLN8, HTN3, ADCY1, EGLN1, DPF3, BST1, ATP10B, ME1, EBF3, ANK3, DEF6, MPO, EHMT1, SCUBE3, CPAMD8, SPMIP4, LSM7, CAPN2, ATG3, WDR20, VPS11, TMEM132B, IL12RB2, LHX8, RAG1, NFIB, ZNF217, GRIN2C, AHDC1, RFLNA, AEBP1, ATG2A, PPP1R1C, MYO1G, SLC16A9, TRPM4, FCGBP, OSBP2, WFDC2, RMDN1, TNFRSF1A, CBFA2T3, TECPR2, TMEM132D, PROKR1, LRPAP1, SEMA6A, WFDC1, GNA12, SSBP2, PELI2, LYRM9, SLX4IP, MTHFR, STRAP, ELAPOR1, SLMAP, ADAMTS7, LRRC4C, SELL, TMT1A, KLHDC4, SLC22A11, COL1A2, S1PR4, DOCK2, PODXL2, MTMR7, AKAP6, WIZ, NAV1, HAPLN2, SLC6A3, SLC6A2, ASIC2, H3C6, NOTCH1, SCFD2, GRAMD2A, NINJ2, REXO1, CCN5, KLK1, TMEM248, KIF1A, PPP1R3A, CCDC9B, GRID2IP, COG3, GFOD1, SLC8A2, IGSF21, TENT5B, USH1G, TRPM2, ANKS1B, DOK2, NLRC5, HLA-B, GADD45G, SLC7A5, PDZRN3, CDS1, ASCL2, AREG, NRL, ZNF454, UBE2QL1, SMAD7, ZBTB46, SGPP2, SRP19, PRR14L, TMED10, C1orf174, NUAK1, KIF16B, CBLN3, CYP26B1, KLF9, VSNL1, AGBL1, HSD17B11, TTLL11, DENND1C, VNN1, IL40, XKR4, ANP32A, ZNF385D, FYB2, CPNE8, CABIN1, APOBEC3B, SLC25A42, NR2F1, UBAP2, ADAP1, MFAP4, UNC13D, EPDR1, DNAJC27, CUX2, SHANK3, HOXA4, FA2H, OR6C74, KCNIP3, CPNE2, ATP6V0E1, RAB31, DIPK1B, GFRAL, TMCC2, FMO1, FBXO41, SLC51A, TTC12, RALGAPA2, GRIP1, CRYL1, ARMH1, SMTNL2, DAGLA, AGMO, ACOXL, USP35, TMEM243, PGAP1, TDRP, NPTX2, PDZK1, B4GALNT1, SPDEF, CFAP61, RIMKLA, RCAN2, NMUR2, SLCO4A1, TIAM2, DNAI3, ZBED8, TCERG1L, TMEM201, TMEM45B, NOL4L, OR52N2, KCNU1, MAP2, MLLT1, ABTB2, ITGB5, GASK1A, DENND1A, MED27, PHACTR1, MAP3K13, FOXN3, ARVCF, YEATS4, EP400, CRADD, EXTL1, CAMSAP1, CTCF, MAPK1IP1L, MAS1, ARHGAP22, MAGI2, PDE1C, HEY2, PLEKHA2, WASL, UVSSA, PIK3R2, MAN1C1, CDKL1, KIAA1549L, IL31RA, RTRAF, SP140L, FHL3, PPP1R10, ATP13A4, RASSF4, JAK3, SMPDL3A, ST6GALNAC5, FAM171A2, CTRB2, RGS7, NLN, UVRAG, FRY, SAG, ABCB9, LOXL1, UGT2A1, SH3BP4, RORA, KIRREL1, UNC5B, FOXB1, LIMS1, ADARB2, MPPED2, KIF26B, CMC2, ZBTB16, ASCL1, MFHAS1, SFRP1, MEGF6, DPYSL5, OR10A4, CHST11, JPH1, LEFTY2, KRT6C, MYO16, MACF1, ZNF395, TRAPPC12, PLXNB2, CLSTN2, LPCAT1, MYO10, MTA1, EFCC1, SLC25A37, SHB, CLDN16, TIMELESS, BST2, PAX6, WNT9A, KLF16, CCNG2, CDH3, TNS1, MAP6D1, CAPZB, NMUR1, WWTR1, QRFP, DNASE1, GLI2, POMT2, POLK, CRTAC1, CNTN2, HTT, FIBIN, USP3, CDH4, USE1, OCA2, SCOC, PDZD2, CLMP, SLC25A24, TTF1, GPSM2, THOP1, CCND1, HIC2, ADAM11, RPH3AL, ABCC8, NHLH1, DSCAML1, ANKRD39, RBFOX3, MYH15, KRTAP1-5, TECR, SDC3, SH3RF1, PPP1R14C, BRAP, CBS, GAL3ST4, DIPK1C, AHSG, PTPRZ1, PAX5, YWHAQ, DCC, TRIM71, EVPLL, ASPSCR1, BTBD19, RASAL1, INPP5A, CACNB3, ZBTB47, PLEKHG7, LRFN1, TLR3, VPREB1, IGF1R, GPC6, MYH10, SUSD2, ETS1, TTC9B, GLIS1, SPRING1, NYNRIN, KCNJ3, KCNA10, DUSP16, CYB5R5, GPR26, CLIC1, LY86, HSPG2, MPL, CNTN6, LUZP2, ANKRD10, LPIN1, PUM3, TAF8, ELOA, CMTR1, FNDC7, MBOAT4, UBE2O, SLC2A1, PFKP, KLF13, CDC42EP1, FER, MED16, RP1L1, ALKAL1, CREB5, VASH1, DHX58, RASA3, TMTC2, FARP1, XIRP1, CLMN, STN1, OR51A7, ARHGEF3, LGR4, IDO1, STX18, LIPC, MRC2, OAT, SORCS3, SH3GL1, PPM1H, SNRNP70, ADCY2, RETREG1, ITGAX, LYPD6B, EHF, SRCIN1, PIWIL4, SATB2, HS6ST3, ENPEP, CDKN2C, BHLHE40, SEMA3A, KNDC1, GLI4, GALR3, MVB12B, PROP1, ZBTB42, GNE, PGS1, CCDC60, SGPL1, EPHB1, TNS3, KIF14, FNDC5, DNAAF1, PLEKHG3, TRIM29, TMEM74, STK10, RGS16, TEAD1, RAB7A, CD1C, KCNA3, CCDC149, KLHL36, ADCY5, BATF, TAMM41, TADA2B, CAMSAP2, DUSP14, MAP3K1, PTPRG, TTC7A, SYNPR, SLC25A18, PPP3CC, PEX6, AOAH, THBS2, KCNB2, APOL6, MX2, TMEM266, PKD1L1, DENND11, DAPK2, CACNA1B, CEP41, SEMA5B, SLC27A3, HDAC4, PIP, RBKS, LNX1, SLC15A4, MRPL58, TREM1, PDE7B, TM4SF1, SLC24A2, PHETA2, MBOAT2, GPC2, HIVEP2, FAM163A, LAMB1, NEURL3, CACNG1, PSTPIP1, WDR64, ARHGAP15, GPRIN2, COL5A3, ARHGEF10, SND1, PHGDH, NXPH1, IL34, PREX1, EN2, GSAP, SGTA, H2AC16, CNIH3, CSNK1G2, RCC2, BTNL2, GCSAML, NHSL1, TRPM8, UBE2L6, PEBP4, IQCK, RHOT2, ALOX5AP, CHD1, SLC1A6, CTRC, OR52L1, SLC10A7, SLIT1, TMEM120B, GRK5, NFS1, CRTAP, SPOCK2, POLR1A, EPS15L1, SCAMP1, NAA25, NAA30, FBRS, CDH9, SLC9D1, ETV5, TOP1MT, FGD2, MGP, ELOVL5, PAH, SLC41A1, CPEB3, C11orf86, SAMD14, MN1, CLEC16A, DARS1, ZNF469, IHH, LMOD1, AVPI1, IL2RB, HS6ST1, CAPN8, LSAMP, MICOS10, RTN4RL1, FAF1, MAT1A, ST8SIA5, TEKT5, LCP1, SMAD4, CARD10, TAFA1, HLA-DPA1, ITGA5, CCDC88B, F11R, CDH12, GAL, IL17D, PHLPP1, FAT3, ASB16, SERPINB3, HSPA12A, TMEM109, DIS3L2, S100A16, LRP1, SDCBP2, ST3GAL2, BRINP2, NT5C, NISCH, CDC42EP4, FURIN, RBFA, MRPS5, ADAMTSL1, CACNA1E, NOL3, NEBL, RAET1E, MAN2B1, CA5A, TP53AIP1, ADGRD1, KRT17, YJEFN3, SBF1, RSAD2, VANGL2, ARID5A, SYNGAP1, TAF1B, AMBP, XKR6, MDGA1, RMDN3, SACM1L, QPCT, KLHDC7A, FBXO16, SLC7A14, ADAMTSL5, APOB, TTC7B, SGK3, ACSM5, SLC8B1, CSRNP1, SLC9A1, NKAIN4, SSU72, ZDHHC1, ACSS3, NMI, TRRAP, SPSB1, ABCC12, PPFIA3, ARHGAP23, RTP5, HIP1, CCDC177, CD81, AHRR, PLOD1, PTDSS2, EGR1, TNN, COQ8A, ANO2, MAP3K11, TAAR2, NALF1, LCN15, KCNK10, EEFSEC, IKBKB, CABLES1, CFAP65, RHOBTB3, MTOR, KIAA0513, C1orf21, PCK1, CUBN, HCK, UBTD2, ZCCHC8, KSR1, GARNL3, SLC6A17, PKD2L2, ATP10D, SHD, TUT1, PDXK, PHLDA3, CD93, FAM241A, GSX2, GFPT2, TRNP1, OR56A3, KDM4B, PGK2, EDAR, CASR, TRMT61A, SMYD1, TUBGCP6, NPY1R, PLAAT4, PYCR3, KLHL11, LRP1B, LDLRAD3, TNFSF4, KCTD5, GALNS, ARL15, FOS, TNFRSF1B, PREP, AHR, OR51E1, MYOM3, IRAK2, MRPL1, B4GALT1, SYNJ2, SIK3, NAA40, SORBS2, SYT8, LFNG, EDIL3, SNRPE, ROGDI, UBE3C, WSB2, KIAA0319L, TTC24, TMEFF2, GRM8, ANKLE2, EDN2, MYH7B, ASXL2, KRTAP27-1, DNAH10, RGL1, MTCL2, EDEM1, TUBB2B, CMTM2, CPNE5, PLA2G12B, SERPINB9, MLNR, CTHRC1, FBXW4, RAB40B, ULK1, SPMIP3, EPHA6, HACD2, ST8SIA1, BEND3, DCUN1D2, CPNE4, FSTL4, SFT2D2, ANKS1A, HEPACAM, C16orf90, TOM1L1, EPS8, NECAB2, PLCD4, DOCK5, SH3RF3, TBC1D16, CORO2B, CFAP251, MICAL2, KLHL26, BRI3BP, COL4A1, CDH19, OR6B1, CD163L1, ANGPT4, RAB8B, SFXN5, CYP4F2, MCC, STING1, CNPY2, RAB36, TLR1, SLC16A8, LARP4B, PRKCH, KBTBD11, ASPG, PROSER2, CAPN1, SLC1A1, GRIK5, DAP, GZMB, TMCO4, CYP2C19, TTC4, THRSP, KLF3, BCL2L13, C11orf24, TSPAN12, SDK2, SORT1, HEPACAM2, SLC25A30, LRRC71, PLCB3, SLC30A3, TMEM167B, GALNT7, FAM20C, TDG, TMEM154, ITGBL1, TENT4A, FAM219A, SLC4A2, AMOTL1, COL20A1, GNB5, PNLDC1, REEP3, ABRA, COL9A2, CDCP1, PMM2, BEND6, PIK3CD, WFIKKN1, KHDRBS2, UTRN, ATXN7L1, RHBDL2, MYO1F, DOCK1, COG7, BFSP2, PRTFDC1, IRX3, TMEM117, IGDCC3, POU2AF3, VAC14, STK32C, C5orf15, KLHDC8A, TGFB1, EPB41L1, KHDRBS3, UBE2E2, ARHGAP12, MMP15, OR2AG1, L3MBTL4, CARMIL2, LRRC74A, RPP40, RIN3, SH2D4A, SUFU, CERS6, PTGFRN, DHX35, TGOLN2, MB21D2, PACSIN2, STARD10, CHST13, CDH11, GRIK3, TRIM26, FMNL1, FCSK, BIN3, ZFR, FEZ1, PACSIN1, ZFP41, CD226, CCDC57, TNFAIP3, CCN1, FAM219B, CHSY1, SHISA7, CORO7, TMCC3, DEAF1, OR51B4, ALDH1A3, APCDD1, CCDC24, LHFPL3, DLL4, PLXNA2, CRACD, SLC6A1, XRCC5, TRIM38, S1PR3, INPP5B, NSMCE2, NT5E, STX1B, ZIC5, KCTD2, SCCPDH, STAT5B, SCML4, AKAP8L, FBN1, BEST4, PAK2, MRPL14, ADGRA1, WIPF3, WFIKKN2, NHSL3, RAB6B, GPT, MTCL3, MORN1, ADORA3, RGMB, NFKBIZ, FMN2, INTS1, MYH8, STK32B, HPS6, MAP3K14, EXTL3, SYNPO, SRRM4, KIAA1614, RFTN2, ZNF831, CLCA2, SPTBN5, WASHC5, ZNF575, OLFM2, DENND3, CRACDL, BMP7, PPDPF, PGBD5, ORC5, ASF1A, NRN1L, MED1, CDK19, ZNF710, MAP4K2, CREG2, ZNRF2, ADGRE3, SCHIP1, NFATC4, FRMD5, SLC12A8, S100B, CDH20, SOSTDC1, TMEM63A, TK1, NPR3, ITPR2, NUMA1, FAM3D, SNX8, MAPK4, ITGA1, ADGRB1, ITPR3, SPAG16, ADM, CEP135, SRC, CBR4, NME9, SNTB1, GOLGA3, CHDH, ARHGAP44, SPAG17, ZCCHC14, BRF1, PRR35, KCNK9, GPR68, CDH6, MCOLN2, TNIP3, SLC60A1, OR10A2, CXXC5, TNR, LMTK1, DENND2B, PDCD1, NHERF1, FAM178B, SNX33, PITHD1, TRAM2, DAND5, B3GAT2, LMCD1, NRG4, ITGB8, THNSL2, TM4SF19, FHDC1, BLK, LMO7, CDH10, ESPNL, GPR37L1, ATP9A, SH3PXD2A, GRIK4, ZNF624, DDX31, CHST6, SIAH3, SS18L1, OR8D2, ZNF460, REEP4, OPA3, PHKG2, BCL10, MYOM2, AMZ1, SKOR1, HTR3B, CELA2A, RRAGD, THY1, SNX31, FGF10, CALCOCO2, FBXL19, SBF2, CCDC93, WDR97, MMP3, MAML3, KRT76, VAMP5, PANX1, TMEM270, ENPP7, BMPR1A, DNAAF5, RAB40C, KBTBD12, TCF7L1, C8orf76, TMEM151B, CTSO, ZSWIM4, MCTP1, CROCC, RSAD1, CHCHD3, CLPB, PANK4, GIMAP2, NXPE2, MC2R, IQCF5, WNK2, OXTR, PER1, LRMDA, PITPNM2, SOX10, SPIRE2, ANK1, SLC11A2, RIN1, CHL1, COX7A1, CAMTA1, PCED1B, KIDINS220, CCNL1, SSC5D, ARMS2, TSPAN5, TBC1D24, NODAL, ARHGEF12, GFAP, ZNF592, ARMC9, CCDC85C, ARC, ATP10A, CDC42BPB, ELP3, DDAH1, HLA-C, SLC41A3, SCGN, RTP4, RASAL3, GULP1, DMTN, VDAC1, CNTNAP2, ADI1, SERINC5, TSNARE1, PPFIA4, TYRO3, CUEDC1, LAMA5, AKIRIN2, CSN2, TTYH2, SPMIP5, FRMD4B, RIMS1, MAP1B, NINJ1, AFF4, EFR3B, CRYBB3, KRT34, CFDP1, NUP43, TBC1D32, FBXO47, DMRT1, KRT6B, NXN, TMIGD1, SOWAHA, ZIC4, TMEM200A, JAM3, DNER, AGBL4, DOCK4, FNIP2, CASQ1, GOT1L1, STRIP1, AMBRA1, LILRB1, KRT85, KCNE3, ATP6V1B2, ZFP36L2, EBF2, ELL3, FRMD4A, EBF4, PNOC, KRT5, PFDN1, SPTLC2, COXFA4L2, NIPSNAP3B, CRIM1, BCL3, SIPA1L3, SVEP1, ECHS1, ST14, COL24A1, WDR49, CSPG4, DACT3, SHC2, PARM1, PMP2, SHROOM1, POLR2F, FGF23, ABCA4, TSPAN11, ERF, HKDC1, MITF, FMO4, PAQR8, MRPL44, ZIC1, PTTG1IP, ERI3, SOFU1, DAAM2, SLC23A2, SYT7, ATAD3B, TTC22, ARSJ, AREL1, HGFAC, CARNMT1, SCNN1G, TRIM44, GRHL2, MYO9A, PCGF3, ODAD4, STUM, RNF145, TTLL4, CYTH3, GPSM1, SEMA4C, TBC1D22A, CGN, VPS37B, TMEM88, KCTD20, SPG7, NCS1, SLF1, SLC9A2, CPQ, MMP14, ZFAND3, TBL1XR1, B4GALNT3, NKD2, ZNF503, DEFB1, ARHGEF10L, EGFL8, C1QL2, FARS2, RALGDS, USP53, RGS14, ATOH7, NTN4, KCNJ6, OR52D1, RUNX1, CDH13, CDH15, TRIT1, EMP1, TRIO, PRSS54, RHBDL3, SLC27A1, SMAP2, POLQ, EFNA5, KRT26, TNNI1, ALPL, MGAT5, BMP8A, OTOR, IGFBPL1, ARHGAP10, CENPF, CSDC2, VWA3B, FOXP1, FBXL17, ANXA5, UTS2R, NMT1, SP5, CD9, SEMA4F, CCNJL, RBM20, BTN3A2, MUC6, SDCCAG8, ANTXR2, PLEKHM2, DCLK1, PALD1, PFN3, CDK14, ATP4B, LTBP2, TAOK3, ZC3H3, GRIN2B, RUBCNL, GPR137B, POU2F1, GALNT17, RYR2, PIEZO1, PTDSS1, SERP2, FGF19, RIMBP2, MED13L, BRSK2, OR5H6, GNG7, SIPA1L1, LCN8, BAZ1B, UPB1, PIGL, PTPRE, ADIPOQ, APCS, SAMD9, SLC44A1, NAV3, UBA7, FAM20A, VTI1A, UCN, C7orf33, GIMAP7, NOTCH3, NELFA, RBM33, FCRLA, CLCN6, ZFPM2, MYO3A, TMEM41A, TECTB, GRIP2, RNF220, MRPL23, APPL2, SH2B3, PRDM8, YPEL2, CIB1, ERC2, KCND2, LRRK2, THSD4, OLIG1, HAPLN1, DYNC2I1, ZNF827, SART1, FLI1, FAM53A, SLC35F3, UBR4, RTKN, BRME1, CLEC18C, CYS1, ZCCHC24, HRK, SHF, ZNF703, ATP8B3, PROCA1, DCTN2, LRFN2, VIT, PLXDC2, LIPH, EPHX2, PLD5, SOCS1, ETV6, STARD9, RNF144B, JAKMIP3, TNRC18, ZMIZ1, GNG12, HS3ST3A1, TMC1, METTL24, FCRL2, LHFPL2, RBP3, H6PD, TERF2, BAMBI, GPR39, GMDS, IL18, VGLL4, RADIL, CORO1C, PET117, PRRT1, B3GNT7, FAM43A, RGS17, GPR35, PRRT2, IL18RAP, MAP3K5, S100A5, DLC1, CDK2AP1, SIAH1, HLA-DRA, SLC12A9, PATE3, SLC43A2, LARP1, SEPHS1, CLCN1, CEP112, KCNIP1, DPYSL2, TAF2, CIB4, CAPN15, ISG20, SRGAP1, IGF2BP3, WDR70, SCAMP4, TP53RK, CHCHD6, HLA-DPB1, TSGA13, SKI, NUBP1, AGRN, SQOR, NTN3, TBC1D9, VAT1, PRCD, CCDC92, TACSTD2, LPAR3, TIAM1, VWA5B2, TTC39C, ASCC1, KCNJ12, ZNF843, CCR1, ZBTB38, POM121L12, TM4SF5, PEX14, PYCR2, CBX5, BSN, NEK7, LIMS2, CTNND2, SIGLEC12, GMEB2, HS3ST3B1, PGBDF, MYT1L, FSCN1, SECTM1, TK2, SSH3, TTLL12, MYEOV, PRRC2B, GAL3ST2, MTSS1, PCNT, KCNN4, THRA, SEC24A, ZNF445, LONP2, HHLA2, NSUN2, PACC1, EFNB2, EGR3, POU2AF2, ZC3H12D, CARS2, CCL3, TNFRSF21, IFI44, NTAN1, CPM, MNDA, GOLIM4, TEX29, SH2D7, MYLK2, CHRNA9, MEX3B, SLC19A1, COL27A1, PLEKHF2, SYT9, ALK, ANKRD33B, AIM2, SASH1, DLK1, GRID1, CSF1R, ASCC2, NAT16, SH3BP2, ARID5B, NEURL1, FRK, PPTC7, LOXL2, TLNRD1, CFAP107, MTTP, FCHSD2, SERPINE3, ZNF23, NAV2, WWOX, TOGARAM2, NLRP14, PFKFB3, CASZ1, C1QL1, FGF14, UNC5C, PHLDB1, NTMT2, IL1B, POLB, C14orf132, DLG5, RTN4R, ATG16L2, MRPS9, ANO10, TMEM160, ZSCAN10, ELP4, TMEM175, SEMA3C, NCLN, CELF2, GOLGA4, PIK3R6, OVCH2, CEP350, SLC25A22, IMMP2L, CARD11, TNC, MKLN1, RNF43, MECOM, CDAN1, TENM2, NOD2, HLX, SEMA5A, CACNA2D4, HTR1E, INHBE, NDUFS4, NFIX, DISP2, PARP1, RSBN1, HTRA1, N4BP3, AP3B1, FYCO1, RNF186, PLA2G2E, SLC22A2, STK40, LRRC8C, METTL16, MIDEAS, PCNX2, ZIC2, THSD7B, BCAT1, KLRC2, SYT16, MRGPRE, HK3, USH2A, DIP2C, TFCP2L1, CCDC83, LRRC45, GJB7, KIF21A, SVIL, SLC25A32, PLXND1, NFE2L3, HLCS, PCNX3, TSPAN15, ENGASE, ZBTB12, TELO2, ARFGEF3, ZSWIM1, GDF10, KCNK12, TOR4A, HOXA5, NGB, MIDN, SERPINA12, SLC1A7, NDST3, TMEM119, TMEM200C, XRRA1, CTTNBP2, TWSG1, KCNH8, SLC35F2, CSMD1, IRS2, GBF1, XXYLT1, HECTD4, ITGA11, IFI35, POLN, ANKRD44, MICALL2, DNAH17, FLRT2, AP2A2, MBTPS1, SDC2, VAT1L, PBX1, JAKMIP2, LRRN1, RIN2, PNPLA2, KAT2B, SLC9A3, EBF1, NRSN2, MPG, CHRNB2, NTM, HTRA3, ZNF488, MYADML2, SYTL3, MYO1D, MAFK, ZNF423, ZBTB17, SLCO1B1, NAXD, CRISPLD2, PRKCA, GRID2, KSR2, PPP2R2C, FBRSL1, DLX3, ILDR2, RASAL2, SRSF4, ARAP1, GLP1R, MYBPHL, STC2, PLEKHH3, PCSK5, COTL1, ABLIM3, DSCAM, NTN1, ELFN1, TENM4, MYO1E, ADPRHL1, TMED6, RAMP1, QPRT, PXDN, JPH3, CEP72, APCDD1L, PRDM1, CACNA1S, GRM3, CRTAM, NCOA2, GABBR2, SNPH, SBK1, CFAP73, AADACL4, SPOCK1, FBXL16, PLSCR1, CUL1, PRAG1, GRHL3, SEC22A, ATPSCKMT, ATP6V0A2, KAT6B, RNASE6, IGSF9B, GALNTL6, NFE2, GUCA2A, ARHGEF26, TESK2, COL5A1, WDR82, PSD3, UBASH3B, CFAP299, TBCD, SPTBN1, MACROD1, CALML6, LYSMD4, SFTPA2, FAM53B, EXD3, BAHCC1, CNPY1, RAB11FIP4, AKR1C3, NRN1, TRABD, EIPR1, DCP1A, MYO1H, SAMSN1, RPS6KA2, CAV1, GDPD5, SYT6, FAT1, DLGAP2, NFE2L1, LANCL2, FOXK1, RGS6, CKB, ARK2C, CHRNA7, EEF1A2, SNAPC4, ZFYVE28, SPIN1, DNAH5, PLVAP, ELAVL2, UGT3A1, SCN1B, CCL16, GALNT18, TLR6, PARP14, SLCO1A2, SPIDR, RPS6KA1, RAD54B, KATNIP, TNFSF10, LZTS2, SACS, AJM1, P2RX3, TNXB, TGFB3, CALY, GAS7, LRIG1, OR9Q2, OBSL1, TG, PDXDC1, F2RL3, NPAS2, AHNAK2, TMEM165, ZFHX3, RAB19, MYH9, SPNS3, TSLIG3A, LMAN1L, CARMIL1, NHLRC4, PCSK9, DNAJB8, ATP9B, FGF21, MYH4, ZFHX4, WDFY1, TIGD3, TRHR, MED20, LRBA, PPP1R13B, DCK, WNT3, KCNAB3, C8orf34, TOX, USP18, KRT32, TBKBP1, RTL6, TSPAN18, SLCO2A1, KLF7, CPXM2, NIPAL3, PXDC1, FAM168A, PTN, RNF130, PIP4K2A, SNX24, TRIM31, SMG9, TBR1, C22orf31, DNAH2, MAP1LC3B2, EMP3, IQGAP1, CHRD, GABRG3, SERGEF, USP43, SNX29, ADGRE1, TASOR2, GPD1L, ZZEF1, EYS, PTPN9, CST7, RAB5A, POU2F2, KIF5C, UNC5D, CNKSR3, KCNB1, FOSL2, MYH7, FOXJ1, LY6G6F, PYGB, ZFYVE21, BMPER, SF3B3, CHADL, DNAJB6, DCAF5, CCM2L, GAS2, NRG1, GPR161, MPP2, TNIP1, JAZF1, NRROS, GNG2, CDR2L, TTR, JAKMIP1, ZNF516, CORIN, GPHA2, MGMT, TIPARP, HOXB1, ZAP70, CDH22, ADAM19, HAO1, KCNQ3, UNC5A, SLC38A12, SHC4, RASSF9, LEAP2, OR51B5, CGAS, PPM1L, SLC44A4, F10, ITK, CREB3L1, MLIP, TPST1, OR8D4, MRPS27, EHD4, SCRG1, AOPEP, MAML2, NSMCE1, TMEM212, HDAC11, DOCK3, KAT7, PKNOX2, UBALD2, SSTR3, DNAJC11, MNT, TTLL7, PTCD3, WSCD2, GRAMD1B, HTRA4, MEX3A, EML6, STX6, COLEC10, MYO7B, TMEM244, DAAM1, TET3, DUSP7, MEIS1, SORBS3, SAFB2, OR52K2, DTX1, ZNRF3, OPTC, LDLRAP1, IGSF10, RASGEF1C, KCNK3, SPACA7, CLEC17A, COA1, PARP4, MGAT3, RASIP1, BEGAIN, GPR148, LAMC1, CUL9, CLYBL, KIF26A, MDN1, LRRK1, HS3ST5, WSCD1, HES5, TTYH3, QTGAL, TNFAIP8, KLF12, DPPA4, ESYT2, CACNA2D3, ANKRD11, HECW1, CPNE6, CDH23, ADIRF, CEP104, NID1, UST, LRRC41, SLC12A7, PDGFRL, AMH, RAI1, CCDC88C, EIF4E1B, MCUR1, FAM89A, ADAMTS2, CIT, SCAND3, SHLD1, NEURL1B, CREB3L2, IL16, OPCML, ADAMTS8, EFEMP2, RDH12, COL9A1, GSKIP, ERGIC1, SMIM7, GSTP1, IL7R, GRN, TMEM132C, TANGO6, TNP1, EPHB6, STOX2, USP45, CPLX1, DNHD1, ADCY9, ABHD17C, MINAR1, MGAT4C, PDSS2, ANKRD6, TARS3, SLC1A2, ST8SIA2, EIF4G3, SLC38A10, SLC45A3, GABRR2, ARAP2, FAP, TGFBR3, SIX5, OR8U8, TRANK1, GALNT2, ST18, CIITA, LY6G6D, TTL, CYRIA, C1orf50, CNTNAP1, TRIM62, BSND, HLA-A, STK24, COBL, CACNA2D1, TPH2, FUT4, KRT9, HOXA3, PKD2, CPA1, AK1, C3orf18, FMNL2, JCAD, PARD3, SAMD3, C2CD4C, DUSP2, SHANK2, PDGFRA, NBEA, CCDC198, XYLT1, RUVBL1, MRTFB, LCP2, UQCC4, FKBP5, OR5H15, ADSS2, LY96, SPTBN4, ZNF608, ELK3, FAM194C, CLEC18B, AKAP12, SUSD4, SNTG1, TOLLIP, ZER1, ARHGAP32, TAFA5, AASS, CRYGS, SORCS2, SFPQ, MRPS35, NMNAT2, HRH1, CHRM1, SLX9, EVC, TRIM27, MAPK8IP1, APOD, ADAMTS9, FDFT1, TRIM66, MB, PRSS1, KRTAP11-1, CTCFL, HLA-DMB, ADAMTS12, GNA13, GPRC5B, SEL1L3, SPATA16, PPARGC1A, CD300E, CFAP74, KIF21B, CPE, BMPR2, PRKRIP1, TMEM278, THBS1, ALX4, LIN7A, ARMC2, MC1R, FARP2, USP38, SDE2, PRSS23, DPP6, GPIHBP1, SHROOM3, CHRM3, BRD1, PPFIBP2, KLHL32, S100Z, JARID2, HOXB3, LARS2, IQSEC1, NCAPH, CFAP410, STMN3, CLCA1, ANKS3, LRP5, DDX60L, CASP4, RCOR2, DAPP1, ITPKB, LONRF1, MCF2L, SOBP, ARHGAP18, PCP4L1, CSNK1G1, RBM43, STAC2, SRPK2, CCDC167, MFF, KCTD14, FZD3, PLCB2, VOPP1, STIM1, ALOX5, GHR, NPHP4, UCHL1, ST3GAL6, PGAM2, SLC20A2, SERPINA11, ITFG1, SIX1, FZD5, HHIP, OXR1, ENO1, PRKCE, A2M, UNC79, TDP2, AGAP3, FAM180B, SH3PXD2B, VMP1, RPL3L, ATP6V0D1, AKAP10, DEFA5, LSM12, TIMP2, MACROH2A2, SLIT3, APIP, GJC2, ZKSCAN2, C10orf90, WASF3, FOXK2, TUBA1C, PTPN14, ZNF521, GALNT9, EXOC6B, CELSR1, RNF207, GPC5, EVL, RIMS3, NTNG2, FLII, SLC16A11, PAPSS1, PLCH2, ANXA2R, RNASE7, DNAJC15, PIP5K1C, KIF3A, ANKRD34C, RTN4RL2, FHAD1, ARL3, TCEA3, ISX, SLC9A9, FGD4, ALKAL2, LHFPL6, PDE3A, CYP2W1, KMO, TF, IMPG1, INTS3, VWC2, GTF3C1, LINGO3, IL6, ARSI, DDAH2, SDK1, SPRYD3, RNF144A, OR2A2, GAK, DRAXIN, PLEKHH2, PIGZ, SOX13, USP47, VWA8, CCDC134, GPR15LG, ALCAM, AGK, MAP7D1, CD300LB, PRICKLE2, PCGF5, RAC2, GRHPR, IGDCC4, UNK, CCDC3, DLL1, R3HDM2, TMIE, DPT, PAG1, KIAA2013, GAST, LPIN2, GRM4, ACTR3, STX8, POLE
Column: 40478_2016_323_MOESM17_ESM.xlsx-1_iPA_v_CB-UCSC_RefGene_Name

Genes (84): UST, SOX10, OAS1, PSMB8, KLF9, ZNF469, ARHGAP22, TRAM2, P3H2, SERPINB9, GPR37L1, LST1, ADORA3, RTKN, TRIM38, RUNX1, NFIC, ITPRIPL2, IRS2, SGK3, ZCCHC24, SEMA5A, ZFP36L2, MBNL1, DSCAM, RAB31, SPIDR, ABCC3, ENTPD1, LDLRAD3, PDE8B, ITGB2, EPN2, ARHGDIB, DNAAF5, NLRC5, TCIRG1, IL6ST, CD74, UBA7, CDH19, ARHGAP25, LILRB1, HLA-C, GBP2, WIPF1, BAMBI, SAMD4A, SLC25A45, PLEKHA2, FERMT3, ABHD2, MSR1, PARVG, LHFPL3, AEBP1, ACSM5, ADORA1, BMP7, ELF1, CRTAP, HTRA1, PRSS23, GRID1, APOD, CASKIN2, ALOX5, TNFSF13B, STK10, HLA-A, PLVAP, CPM, WWTR1, DUSP6, SNX1, SLC24A2, PLAT, CCDC9B, EPB41L2, PTGFRN, THBS2, TNFRSF10B, LRRK2, ZC3HAV1
Column: 40478_2016_323_MOESM17_ESM.xlsx-3_De-regulated_genes_DM_CpG-De-regulated_gene_expression_between_infratentorial_pilocytic_astrocytomas_PA_and_normal_brain_adult_and_foetal_cerebellum

Genes (60): GRIP1, NBEA, GRK5, GNB5, PPP2R2C, NSD2, KIF3A, POLB, MTUS2, PCP4L1, KCNC4, IGF1, DCLK1, AFF3, FGFR2, TSPAN5, STOX2, CACNA1E, HNRNPR, NMNAT2, EFNA5, GARNL3, DAAM1, SRGAP2, SMIM7, KIAA1549L, GNG4, GPR26, SH3BP5, GULP1, MAGI1, ROGDI, SRCIN1, NREP, SBK1, CACNB3, ADGRV1, CDC42, CDS1, CRMP1, GPR161, HTR2A, MAP4, ARHGEF7, PURG, VASH2, ELAVL2, CAMTA1, TPM3, RALGAPA2, SHANK2, KIRREL3, NOL4L, RIMS3, GRM3, PDE1A, PPM1L, EPHB1, SCAND3, SLF1
Column: 40478_2016_323_MOESM17_ESM.xlsx-3_De-regulated_genes_DM_CpG-Unnamed_2

Genes (20): DNMT1, FASLG, PLAU, EGFR, MMP1, CDKN1A, CD44, CCND1, EZR, PLAUR, BCL3, BCL2, TPM3, BCL2L11, TP53, VEGFD, FGF7, MMP3, CDKN2A, CTSL
Column: 40478_2016_323_MOESM16_ESM.xlsx-1_List_of_AP1_targets-Supplementary_Table_15

Genes (25): HEY1, TP53, FAS, IL2, KRT13, IVL, ETS1, CSTA, KRT4, TNFAIP6, DUSP5, SERPINE1, CCND1, FGF7, NPPA, GGT1, NOS3, BCL3, CD44, SPRR1A, ITGA2, FASLG, DPYS, EGFR, SPRR3
Column: 40478_2016_323_MOESM16_ESM.xlsx-1_List_of_AP1_targets-Unnamed_1

Genes (62): ARHGEF3, GABRR2, PIWIL4, MAP4, CD44, MX2, CHCHD6, HRH1, HEG1, TEX29, WWTR1, UBAC2, ALDH3B1, RARRES1, PEX6, PSD3, MBP, PDGFRA, TRIM29, ATP9A, WIPF1, PRSS23, KRT7, TRPM8, UBR4, IGF1R, SH3RF3, SPSB1, KCNMA1, VMP1, PFKFB3, CAPN2, BMERB1, XRRA1, BANP, IGSF21, RGS17, DRC8, KCND3, RAB27A, NPHP1, SLC43A3, MICAL2, SPRED2, PIK3CD, NFS1, ADAMTS17, DNM1, CLMN, RASA3, CLCN1, CD59, PRKCA, BRD7, CPA4, ANKH, NRXN3, TENM4, FAM167A, FNDC7, MED1, PAK1
Column: 40478_2016_323_MOESM16_ESM.xlsx-1_List_of_AP1_targets-Unnamed_2

Paper: PMC4882864 (part 2 of 2)
